Paper: PMC12522894
Gene lists read by software from the paper's tables and supplementary files (Rummagene). Names were converted to human gene symbols, whatever the organism studied; row order is not kept.

Column: 12967_2025_Article_7011.nxml-Table_1-Symbol
Genes (16): GPNMB, PPIA, SNX18, TES, YIF1B, STX2, TGFBI, SFTPB, CCL18, VWF, SAR1B, AGO2, CPNE2, SCGB3A1, BPIFB1, DDX55
